Paper: PMC3297586
Gene lists read by software from the paper's tables and supplementary files (Rummagene). Names were converted to human gene symbols, whatever the organism studied; row order is not kept.

Column: pgen.1002574.s016.docx-0-HR_Gene
Caption: Figure 2, Figure S8 but are not synthetic lethal with any DNA repair mutants (**Table S6**)  SGA scores for the major genes involved in homologous recombination.(DOCX)  Click here for additional data file
Genes (9): RAD51, RAD54B, RAD9A, ERCC1, MRE11, RAD1, RAD52, RAD50, ATRX
